Paper: PMC10802007
Gene lists read by software from the paper's tables and supplementary files (Rummagene). Names were converted to human gene symbols, whatever the organism studied; row order is not kept.

Column: 12967_2023_Article_4840.nxml-Table_2-Targets; 12967_2023_Article_4840.nxml-Table_3-Targets
Genes (9): AGTR1 CNR1 CYP19A1 HSD11B1 MAPK3 NR3C1 PPARA PPARG PTGS2
